Paper: PMC9013323 (part 3 of 3)
Gene lists read by software from the paper's tables and supplementary files (Rummagene). Names were converted to human gene symbols, whatever the organism studied; row order is not kept.

Column: 13577_2022_685_MOESM9_ESM.docx-2-CFHR2
Caption: Supplementary file9 (DOCX 60 KB)
Genes (50): AOX1, KCNB1, EBF1, IGFBP6, SLC22A3, FABP9, MYH11, NAALAD2, MOGAT1, ALX3, DMRT2, SLC7A10, AMBP, PAGE4, BTN1A1, ITIH5, GHR, AQP7, PPP1R1A, APOD, MT1A, PALMD, GPC3, BMP5, EYS, RGN, SLC16A12, ZNF502, DPRX, KIF25, AKAP12, HRC, GABRG1, DNAJB13, VIT, GDF10, BCHE, MAP1LC3C, ITIH3, MRAP, ABCC6, CFHR3, PLIN5, PDC, LRP1B, CYP3A7, TCF15, CAV1, ANGPTL1, FREM1

Column: 13577_2022_685_MOESM9_ESM.docx-2-SMKR1
Caption: Supplementary file9 (DOCX 60 KB)
Genes (50): CKAP2L, CDK1, KIF4A, TESMIN, SHCBP1, MKI67, POLQ, SFN, OIP5, KIF11, SSX2IP, ZNF750, CA12, HOMER2, PTK6, MB, LLGL2, IRF6, SLC25A35, IBSP, SH2D3A, ARL10, SMARCB1, SCNN1A, SPINT2, CDC42BPG, PRC1, CORIN, STYK1, DLGAP5, MYBL2, NMU, SHROOM3, FBN2, TMEM132A, PLPP2, TK1, TTC39A, CDCA5, FCGR1A, CXADR, CENPM, UNC5B, KIF4B, CDH1, SAPCD2, EPHA10, CYP2B6, DPPA5, MTFR2

Column: 13577_2022_685_MOESM9_ESM.docx-3-MMP27
Caption: Supplementary file9 (DOCX 60 KB)
Genes (50): LZTS2, APOA1, AKR1C8, LMO3, RNF207, ANKRD29, AVPR1A, PLAC9, CASQ2, LRRC4B, MUSTN1, FMO2, SLIT3, AFM, KCNA5, ADH1A, SMAD9, TNNT3, GC, CYP4F12, HP, CPED1, NTRK3, LRRIQ3, CCNYL1, HCAR2, OR10C1, CHRDL1, F10, CHL1, FGF2, WASF3, EBF3, SAA4, MBL2, FAM162B, COL25A1, CYP8B1, PPBP, PMP2, STXBP6, GABRA2, AGMO, CSN1S1, CDY2B, ASPA, EVC, F2, CFHR4, SLC2A4

Column: 13577_2022_685_MOESM9_ESM.docx-3-NDC80
Caption: Supplementary file9 (DOCX 60 KB)
Genes (49): RAD51, ST14, H3C14, RECQL4, FBXO43, STXBP2, SMC1B, INTS8, MAB21L4, CGN, CRYBB3, BIK, CDCA4, TPX2, SLC2A1, KRT83, GRB7, RASGRP1, KRT85, SKA1, SYCE2, C1orf210, UBE2C, DDR1, DTL, TOP6BL, F12, KIF23, FCGR3A, MPZL3, CCL11, KIF2C, ZWINT, S100A2, CDC25A, CLDN4, GPR50, GPR19, KIFC1, WDR76, ANKRD22, STIL, CDKN3, SALL4, KNL1, KIF18A, NCAPG, UHRF1, MYO5B

Column: 13577_2022_685_MOESM9_ESM.docx-4-ALAS2
Caption: Supplementary file9 (DOCX 60 KB)
Genes (50): LPA, HSD11B1, LRRC2, VEGFD, NTS, FAM89A, ABCA6, PENK, HHIP, NR0B1, SNCG, IL33, HSPA12A, MEOX2, MYH1, ABLIM3, CADM2, ADH4, NDN, COX7A1, TEX50, KCNAB1, FAM107A, COL4A1, WNT11, ABCA9, CD36, MEOX1, FCN2, LVRN, HAO1, MED12L, SCN9A, FBXO40, IGF1, PTPRQ, DBX2, MYOM2, CAV3, KLF14, SLC14A1, CTNNA3, ANK2, ADIRF, ADRA2A, MAB21L1, HPD, PLIN4, ADAMTS5, RDH5

Column: 13577_2022_685_MOESM9_ESM.docx-4-PLEK2
Caption: Supplementary file9 (DOCX 60 KB)
Genes (49): GALNT6, TMPRSS13, TRIP13, JPT1, TPD52, AUNIP, UBE2T, GGACT, MST1R, CABLES2, TREM1, ROR2, TRAF4, H3C10, SPP1, NIPA2, MAL2, TACSTD2, VAV3, RUMY4, SLC7A11, CENPU, KIAA1210, IGSF3, ST8SIA6, CADPS, STARD10, AP1S3, GALNT5, TYMP, TRPS1, HTRA4, ESPL1, CLDN7, MARVELD3, TFR2, CDC7, ADORA3, TMEM244, RHPN2, GIPC1, CENPE, DYNC2I2, ATP6V0B, ERMN, IL17RB, RHPN1, AURKA, CLPS

Column: 13577_2022_685_MOESM9_ESM.docx-5-MME
Caption: Supplementary file9 (DOCX 60 KB)
Genes (50): SLC1A7, EGFLAM, PTPA, GABRE, LEPR, DPT, CCDC69, C2CD2, PDZRN4, TMEM132C, HBEGF, BHMT2, CXCL14, STEAP4, CAT, LDB2, PHACTR3, CGB2, ADAMTS18, PPARG, RAB3C, ANGPTL8, NOSTRIN, APOF, COL9A1, ADCY4, SYNM, C7, NPY1R, ANKRD18B, CRHBP, NRN1, PAMR1, USP44, INA, RGS5, EDAR, TEX26, COL6A6, XIRP1, CLVS1, ZNF385D, SAA2-SAA4, TLL1, CCDC3, RELN, HTR4, SLC19A3, RUNDC3B, SCN7A

Column: 13577_2022_685_MOESM9_ESM.docx-5-SUSD4
Caption: Supplementary file9 (DOCX 60 KB)
Genes (50): KISS1, PLS1, ADAMTS6, E2F1, SQLE, SULF1, CENPK, ARFGEF3, H4C4, RAB11FIP4, CTHRC1, CXCL9, FLNB, MDK, RUMY2, HMGA1, HELLS, ACTL10, DPH1, MCM10, CTSD, HPSE, DIPK1C, SLC38A5, PARD6B, CELSR2, KCNK1, KIF26B, ITGB8, EPHB3, CHEK1, GALNT3, DLG3, IRX5, TCF19, NEBL, CDCP1, EPPK1, TLCD1, PRR22, FCRLA, IL4I1, SLC22A12, FN1, CCNB1, THBS2, CCNA2, UTS2, POC1A, TRIB3

Column: 13577_2022_685_MOESM9_ESM.docx-6-DDR2
Caption: Supplementary file9 (DOCX 60 KB)
Genes (50): VIP, WDR3, CCDC141, DENND2A, SLC16A7, PLPP1, MESP1, C1orf115, AMOTL2, MMRN2, MYO16, SYNE3, LRRN3, FZD4, HYAL1, SMIM10, HMGCLL1, SPTBN1, CYP4B1, ERG, HTR1F, GNAI1, NIPSNAP3B, ACACB, IGFBP1, CYP4X1, TESC, MRAS, GSTM5, ADD1, EMCN, PTPN5, TBX15, PCDH19, RASIP1, OGN, GYS1, TSPAN7, NPR1, PGAP4, SAA2, LIFR, MARCO, SRPX, ADGRL4, HOXA5, CLDN5, SPP2, CCL14, HOXA2

Column: 13577_2022_685_MOESM9_ESM.docx-6-STRC
Caption: Supplementary file9 (DOCX 60 KB)
Genes (50): ABCC3, GPR12, C6orf132, EOMES, SHOX, SKA3, BCAS4, CORO1A, MAD2L1, H2BC5, CFL1, GPSM2, LY6E, PTTG2, TMEM238, TNFRSF9, ECT2, FNDC10, TYMS, MATN3, CTSV, PLK4, RIBC2, ADAM8, NKX3-2, ORC1, H2AC8, CXCL10, CD80, CD2, DYNC1I2, SYTL1, CKS2, RHCE, RAD54L, NBEAL2, ARHGAP11A, SMCO2, CAPN1, TIGD3, KIF20B, IFITM10, RAB27B, CLEC5A, CD8B, RUMY1, ABRACL, SCG5, IL1A, DNAAF3

Column: 13577_2022_685_MOESM9_ESM.docx-7-SELP
Caption: Supplementary file9 (DOCX 60 KB)
Genes (50): SLCO1B1, ENPP2, ABCA10, AKAP19, C1QTNF2, SLC35G2, LAMA2, PON1, FMOD, RNF125, GNG11, ALX1, NOVA1, NXNL1, REP15, TTR, VWF, TNS1, CATSPER2, ANGPTL3, ADGRF5, VLDLR, BTBD17, PTPRB, FAM13C, LMOD1, USHBP1, ACSS3, CYYR1, AIFM2, MAMDC2, SEMA3A, EXOC1L, CABP1, GBP7, ORM1, PFKFB1, NKX2-1, ABLIM1, C10orf90, TACC1, FAM149A, TCEAL2, GSX1, NDNF, CSRNP3, ZNF676, AGXT, AVPI1, TBX18

Column: 13577_2022_685_MOESM9_ESM.docx-7-RARRES1
Caption: Supplementary file9 (DOCX 60 KB)
Genes (49): ADGRB2, NGEF, WDR90, METRN, CNKSR1, PPP1R13L, H1-10, ZYG11A, PNOC, TMEM171, TACC3, DEF6, GRM8, UNC93B1, CLEC11A, BARX2, TAF7L, SERTAD4, MGAT4B, COL12A1, SYCP2, DHRS13, EPHA8, SCX, LPAR2, CD72, EPS8L2, EFNA1, RGS4, KCNE4, FKBP4, STARD3, MACC1, NSG2, MARVELD2, TRIM59, LILRA4, DSC2, ARHGAP39, OCLN, RASGEF1A, AURKB, MEX3A, CDC6, PRLR, WWC1, H4C14, CYBA, PRR11

Column: 13577_2022_685_MOESM9_ESM.docx-8-MAP7D3
Caption: Supplementary file9 (DOCX 60 KB)
Genes (50): MAPK10, COBLL1, DCLK1, TPO, ABCG5, CNKSR2, RUNX1T1, PYGL, STK32A, ADRB2, ADCY5, CDH12, PPDPFL, STARD9, SOCS2, ID1, RNF157, PDE2A, RELL1, ANO3, NES, RGCC, PAQR9, PKDCC, CEP126, CYP7A1, CEP112, NAP1L2, NKX1-1, ECM2, COLEC11, PLA2G4A, PRKAR2B, TMEM220, NEURL1, GLDN, FAM47E, DPY19L2, PON3, LECT2, TNNC2, COG8, SH3D19, ARID5B, P2RY12, C1QTNF7, GREM1, HCAR1, CCDC178, RNASE4

Column: 13577_2022_685_MOESM9_ESM.docx-8-STK26
Caption: Supplementary file9 (DOCX 60 KB)
Genes (50): RCC2, CNIH2, CDCA8, TUBB8B, EZR, MMP9, CXCR4, NEIL3, PTPRCAP, CENPL, UBE2Z, SDC4, PPP1CA, SPAG1, REEP4, H4C5, DPP3, PLXNC1, DDIAS, FANCD2, ARRDC1, MIF, AGPAT5, CFAP99, SIGLEC7, CENPI, SLC4A2, FCGR3B, SF3B4, DHCR7, NME1, ZNF695, LRFN3, SMPX, FAM110A, DNAH8, CD300LF, CKAP2, VANGL1, GPR84, LILRB4, NETO2, GAPDH, SMC4, TLR10, CLBA1, XRCC2, CANT1, LEF1, TREM2

Column: 13577_2022_685_MOESM9_ESM.docx-9-KL
Caption: Supplementary file9 (DOCX 60 KB)
Genes (50): PID1, GABRB3, ELANE, CALCRL, PRXL2A, CTTNBP2, DMD, CFL2, ACVRL1, GOLGA6L22, KCNJ8, CD34, CTNNAL1, BAAT, MGLL, PDE3A, SCRN2, ZIM2, MMRN1, CLEC14A, JAM2, MYH10, PELI3, CDH13, C3orf70, THSD7B, COL19A1, FAT4, ADAMTS9, RNF150, MTARC1, BANK1, GSN, FLRT2, LRRC38, TAL1, SOD3, IL4, RBMS3, PLCXD3, STOX1, GATA6, HOXA13, TNFRSF11B, CNTNAP3, CSPG4, CAPN11, APOL6, EDNRB, PLSCR4

Column: 13577_2022_685_MOESM9_ESM.docx-9-BNIPL
Caption: Supplementary file9 (DOCX 60 KB)
Genes (50): CDCA7, ERI3, RNASE2, AGRN, DTX2, TFEC, H2AC18, NHERF1, PRRG4, KRT4, SLC18A3, WDR62, FEN1, BEAN1, PARPBP, ARID1A, THOP1, IFT140, PIF1, MCM4, POSTN, TMED3, RCAN3, H2BC21, FANCI, USP21, WDHD1, CCL20, KRT36, SLC29A2, NFE2L3, ITPR3, SPATA17, ABHD17C, COL5A1, AKT1, HAGHL, TULP1, MAP7, PAXX, LRGUK, WHRN, CTLA4, CORO2A, NSD2, GJB2, MMP10, ANKRD13D, CASP2, KIF3C

Column: 13577_2022_685_MOESM9_ESM.docx-10-NECTIN3
Caption: Supplementary file9 (DOCX 60 KB)
Genes (49): SPRY2, SCN2B, EMX2, NR3C1, SHE, LAMA4, RORB, NCAM1, PTGDS, BTBD16, MYO3A, SEPTIN8, HIGD1B, MIDEAS, RGS6, PKD1L1, GRIA3, DLC1, SYBU, GAGE12F, CATSPERT, PCCA, CORO2B, LRRC34, RRAS2, FERMT2, NATD1, ABI3BP, INPP1, PDE1A, ELN, DKK2, SOX18, F3, ASS1, TBATA, RFTN2, MSX1, TINAGL1, SYNPO2, ST6GALNAC3, ITM2A, MYOCD, ADAMTS1, EFEMP1, COLEC12, TEX48, ARHGAP6, PCDH9

Column: 13577_2022_685_MOESM9_ESM.docx-10-HIST1H1T
Caption: Supplementary file9 (DOCX 60 KB)
Genes (50): TUBAL3, LIG1, UBASH3B, TELO2, ARHGAP32, SLC4A8, AGMAT, CHTF18, ZNF217, CENPW, EMILIN1, CBY2, MACROD1, KPNA2, C1QB, JUP, SLAMF7, FOXD4L1, SOWAHD, GTF3C1, CATSPER1, LCK, GRK6, TCF3, SLC27A4, IGFL3, RPS6KB2, TNFRSF13C, HAMP, HCN3, MND1, GAPT, ARL4C, SMG5, TPBG, TIMM17B, GPR141, PHLDA2, FAAH, INTS15, HDHD3, SEC61A2, NGB, ZNF710, SCT, WNT5A, GINS1, TMEM121, TNFSF4, C19orf47

Column: 13577_2022_685_MOESM9_ESM.docx-11-SASH1
Caption: Supplementary file9 (DOCX 60 KB)
Genes (49): ENPP3, ICAM2, KANK1, SLC39A12, NFIB, TFPI, MTTP, PALM2AKAP2, ACOT6, CREBRF, SPMIP5, FAXDC2, RHOQ, TCF7L1, HOXA3, RAB6B, STATH, ADGB, PLVAP, MSRB3, CYSLTR1, BHMT, COX4I2, ACAA2, SOWAHA, CRYBG3, SCGN, UNC13C, FGF7, CPAMD8, IL1RAPL1, PDE9A, EPN1, LYVE1, CLU, SPRY4, PCDHA3, KRT25, KRT24, CPA1, AAMDC, HOXA10, CLMP, PLAAT3, MAP1B, TNXB, NR3C2, AFAP1L1, AASS

Column: 13577_2022_685_MOESM9_ESM.docx-11-SPINT1
Caption: Supplementary file9 (DOCX 60 KB)
Genes (49): CENPP, MMS22L, ALDH3B1, TAB1, RTKN2, EOLA1, ATP13A2, ABCC10, PATJ, SLC25A40, AGTRAP, CBFA2T2, CDC25B, MYBL1, MEN1, ITGAX, TMEM45A, TRAF7, SIGLEC10, TUBA4A, TMEM87B, FLVCR1, LDLRAD4, PACC1, ERP27, EPHX4, PHKG2, H4C11, PKP3, FOXD4, ACP5, APOE, TDRD5, TUFT1, FAAH2, UBXN11, S100A16, TRIM28, EEFSEC, TAF4, APBA2, ROGDI, CTAGE15, SLC9A7, GPR174, LAT2, GMIP, CD3D, TRAF3IP3

Column: 13577_2022_685_MOESM9_ESM.docx-12-SEMA3D
Caption: Supplementary file9 (DOCX 60 KB)
Genes (50): GAS2L2, SCG3, NOVA2, IL11RA, ESR2, TRDN, GLI1, GPBAR1, KLKB1, CDKN1C, RASD1, PCDHB11, FXYD1, EPDR1, PROCR, IDNK, STPG3, HNMT, LIPF, FAM43A, THRB, CAVIN1, SOBP, TBPL1, FGF14, KLF9, GLIPR1L2, SERPIND1, HRG, TLCD2, THSD7A, ALDH6A1, MGST1, NMT2, GPRASP1, RCAN2, MECOM, MYOZ2, LRCH2, FMO3, HACD1, DLG2, PDGFD, CRLF2, ABCB5, PIWIL2, SAA1, CFAP300, MAFK, PC

Column: 13577_2022_685_MOESM9_ESM.docx-12-AEBP1
Caption: Supplementary file9 (DOCX 60 KB)
Genes (48): CHAF1B, C5orf34, LILRA2, H2BC14, SLC12A8, SIRPD, SCML4, KMO, AKT1S1, ZNF165, RNF19B, HMG20B, MICALL1, WDFY3, ERAL1, SCNN1B, CHST11, TTC9, CDH11, TRAIP, ORAI1, CSK, TROAP, GDI1, KLHL17, COXFA4L3, GPR137C, STMN1, ATAD3A, GPR18, ENO2, CD177, CCR8, MEIKIN, CCR5, PCDHGA1, NT5DC2, EME1, LAMP3, CD300A, FGD1, RBM47, C4orf50, C15orf62, CARMIL3, MCMDC2, DIAPH3, PLXNA3

Column: 13577_2022_685_MOESM9_ESM.docx-13-SERPINI1
Caption: Supplementary file9 (DOCX 60 KB)
Genes (48): TP53TG3D, CSF1, PGA3, CFH, STAT5B, DHH, ARAP3, RNF180, SLC17A3, FOXN3, ZNF677, ASB9, AKAIN1, BTNL3, JHY, GIMAP6, TLN2, NEXN, LIPC, WDR17, C6orf58, ALDH1A1, HABP4, TSHZ2, BMX, GUCA2A, CARD6, GOLGA8N, CNRIP1, TMEM47, TTBK1, PPL, SLC6A16, ETFB, HOXA6, TXNIP, F8, ADM, ZNF503, CNTN3, ALDH5A1, KCTD12, SELENOP, FGFBP1, PRR5-ARHGAP8, PECAM1, DUSP6, UTS2B

Column: 13577_2022_685_MOESM9_ESM.docx-13-SFRP2
Caption: Supplementary file9 (DOCX 60 KB)
Genes (50): APOC1, CBLN2, MED16, CD8A, EXPH5, DCAF13, DCAF15, HTT, PRRC2A, SLC39A6, PNPLA6, SHANK2, SAMD1, KCNQ3, LMO7, UBL4A, TEX53, SLC44A2, LRFN4, PLPP4, HM13, MAN2B1, SBF1, ADAR, ALDH3B2, FZR1, TPRN, PATZ1, LILRB1, ADAM30, ARRB2, ATAD3C, GPR65, UCK2, ARHGEF1, GRN, DOT1L, SAMD12, SGO1, B3GNT4, DRAP1, EVA1A, CENPN, ZDHHC13, ENTPD7, DAPP1, PCNA, PPAT, SLC25A39, ZDHHC12

Column: 13577_2022_685_MOESM9_ESM.docx-14-STEAP1
Caption: Supplementary file9 (DOCX 60 KB)
Genes (50): SLIT2, PDE5A, PTH1R, TSPEAR, C8orf88, SCN3A, EPHX2, MTARC2, TKTL1, CX3CL1, GYPE, TTC28, GIMAP7, CCL3, FABP4, MROH8, ENPEP, PRICKLE3, PPP2R1B, RTP3, SLC25A20, EHD2, NEGR1, MEF2C, HIGD1C, CIBAR1, RALYL, NPR2, LRMDA, PABPC5, GRK5, SPACA9, XKR4, HEY1, CCDC166, C9, TRPC6, IL1R1, TRIM48, THSD1, CCDC152, IL3RA, SLC9A9, TP53TG5, BMP6, SCN11A, NACAD, EHBP1, COPRS, ATP8B3

Column: 13577_2022_685_MOESM9_ESM.docx-14-CARD11
Caption: Supplementary file9 (DOCX 60 KB)
Genes (50): BSCL2, TDO2, BORA, ZMYND19, P4HTM, CEP250, SPAG4, ABCA4, CIP2A, MBOAT2, CTNNBIP1, RTEL1, FBF1, CTNND1, P2RY10, CDSN, ALOX5, LAPTM5, NCAPH, EFNA4, MAGEB17, RPGRIP1, LCE1B, CAMK4, PARP12, GINS2, TRIM11, R3HDM4, CCSAP, ARHGEF35, ACCSL, LRATD2, LRRC45, TPBGL, SEMA4B, MACROH2A2, RNF31, MUC5B, CERS6, P2RX5, DNMT3B, CLEC7A, PDPK1, SDR42E1, SH3BGRL3, USP28, THEMIS2, PHF12, PPP1R37, YWHAE

Column: 13577_2022_685_MOESM9_ESM.docx-15-BLID
Caption: Supplementary file9 (DOCX 60 KB)
Genes (50): PGM5, CERT1, DENND5B, TEKT4, POLR3GL, BTBD9, ETS2, MCTP1, AHSP, NDRG2, TRARG1, IHO1, ARL14EPL, ANKRD65, GBA3, FGL2, PNMA8C, HOXB3, KCNC3, ANKAR, GDF7, DEFA1, MFSD2B, HADH, FLYWCH1, MYCT1, PHLDB1, PLPP3, TRIM68, PAPOLB, ALDH1A2, PLA2G2C, GCNT4, ARHGAP10, MAGI2, RAB11FIP2, EEF1A1, MAGEB16, ARHGAP24, CCDC39, CSRP2, PI16, EQTN, EPS8, LRRC70, TTC29, GET1-SH3BGR, TCEAL7, HEPHL1, RBM24

Column: 13577_2022_685_MOESM9_ESM.docx-15-IRF2BP2
Caption: Supplementary file9 (DOCX 60 KB)
Genes (50): RUNX1, CENPO, TRAF2, RNF220, OSBPL3, RASEF, DCANP1, PTK2B, ZBTB7C, CELA1, ARMC6, LIN9, TBCB, ATP6V0C, GRAMD1A, PCDHGB1, PTPRJ, ZAP70, CDC42SE1, MTMR14, MCM5, SAMSN1, C2, MTBP, PMF1, H2BC13, GGA1, BEST3, PMAIP1, TASOR2, KRT17, IRX3, FXYD5, SFI1, RGS14, NR2F6, IPO4, SELL, SRPRA, LAPTM4B, HGH1, TSEN54, CDCA2, C1QTNF5, TSC22D4, DPEP1, CCDC9, ADA2, PTBP1, CD180

Column: 13577_2022_685_MOESM9_ESM.docx-16-BEST1
Caption: Supplementary file9 (DOCX 60 KB)
Genes (49): HIBCH, GIMAP1, NR1H3, NFU1, SWAP70, ACOT12, TK2, AOC3, SEMA3C, HLF, DHRS11, STAT6, MYLK, PRR18, SERPINA7, LDHAL6A, SSPN, ACTN3, HOXC12, HOXD8, LETMD1, MAML2, PIP5K1B, WDR93, HOXA7, GPATCH11, FGF13, TRIM49B, MXRA7, RAB44, RIMBP2, TNFRSF10D, MPDZ, NFE2, ETFDH, HSPA1L, ART5, ZFHX4, ANG, MXI1, PZP, HSDL2, BEND5, APOL3, TULP2, DHFR, HOXB4, CLDND2, CLYBL

Column: 13577_2022_685_MOESM9_ESM.docx-16-IL2RB
Caption: Supplementary file9 (DOCX 60 KB)
Genes (49): ELOVL1, CCDC86, GAA, RDM1, GGA3, SEMA4A, CENPH, ALCAM, SLC35E1, TMEM176A, SF3B3, AP2M1, TMEM25, PLA2G15, TIGIT, BRF1, MGAT4A, TMEM184A, NOL4L, AMPD3, RHOC, ATP6AP1, FUT7, SLC16A3, PLSCR2, RASGRF1, IKZF3, MESP2, TSPAN33, ABCB9, H2BC11, VAMP8, ELMO3, MYO1F, PLXNB1, SLC38A1, GZMA, QPCT, TPI1, FAM111B, HSF2BP, EVI2A, DCAF10, SLA, PYCR1, APEX2, LRRC61, ADCK2, DBNDD1

Column: 13577_2022_685_MOESM9_ESM.docx-17-C1GALT1C1L
Caption: Supplementary file9 (DOCX 60 KB)
Genes (50): FAM217A, PARD3B, VCL, ARHGEF28, HMGN5, MYO15B, MSRA, CC2D2A, LRTM1, B4GAT1, ALDH2, CCT6B, TMEM74B, BCORL1, PRKN, PTEN, DHRS7B, PDLIM1, STX2, GPR62, OR2T12, S100A12, PELI1, SNTB1, MOGAT3, JADE2, SYNC, GNAL, FAM228B, KRABD2, ZNF660, BORCS8-MEF2B, RGS17, CCDC144A, NEDD9, SCO1, STARD13, SH2D3C, ROM1, FER, ATRX, SLCO1B3, MAP2K6, CTXND1, LAMC1, BFSP1, SNCA, KANK3, RHOU, CCDC50

Column: 13577_2022_685_MOESM9_ESM.docx-17-AXDND1
Caption: Supplementary file9 (DOCX 60 KB)
Genes (49): AP3D1, TMEM40, BAIAP2L1, BANP, PUS7, ODF2, CD48, CEBPE, RAD54B, WDR6, FYB1, CIAO3, STIP1, CACNG1, NAPA, FCSK, POLRMT, ZBTB8A, TMIGD2, B4GALT2, SUCO, PFKFB4, EGLN3, SOX4, CALHM6, SEC61A1, NME1-NME2, H2AC6, XAB2, MRGBP, FAM234A, SAXO5, EXOSC4, CBX4, FSD1L, CNNM4, SRGAP2, GFUS, CARM1, ITGA2B, AMH, ZNF581, TBC1D3B, CD226, NUP62, APOBR, RFWD3, SLC3A2, LY86

Column: 13577_2022_685_MOESM9_ESM.docx-18-L3HYPDH
Caption: Supplementary file9 (DOCX 60 KB)
Genes (50): ADI1, MAST3, PJVK, CCL15, RASL10B, PKIG, SERPINA4, CLIC2, FLACC1, MKLN1, PCDHB3, DPPA3, DUSP22, EPAS1, PBLD, SGSM1, PYGO1, ANXA1, PTGR2, PCDH18, ANGPTL2, GRID1, ZNF501, MAT2A, CAMKK1, OR52N4, PTGER1, NKAPL, EID1, ING5, CHRNB2, BCKDHB, UFSP2, CTH, CHURC1, IGIP, JAM3, NKX6-2, CYP2U1, ESD, GAB2, CLEC1A, ZFYVE21, DAAM2, GCSAML, CDH6, LMX1A, FEV, RNLS, RMDN2

Column: 13577_2022_685_MOESM9_ESM.docx-18-GFER
Caption: Supplementary file9 (DOCX 60 KB)
Genes (50): LINGO3, PRKDC, RFC4, NINJ1, PACS2, RIMS3, LEMD2, CDK16, BICDL1, NDRG3, ZWILCH, INCENP, CEP97, COL27A1, ETNK1, MTFP1, BBLN, MGME1, SMYD5, CACNB3, CCL5, TIAM1, KDM2A, ETV7, CAVIN4, TMEM141, BHLHE41, NIPSNAP1, RNF24, HAUS5, DNASE1L2, LRWD1, BRMS1, SIX4, NTMT2, USP31, SFXN1, PLD3, CD101, PODXL2, TEDC2, TEX11, ATP6V0D2, PRICKLE1, MLF2, RMI2, PASK, CENPX, GPRC5A, G6PD

Column: 13577_2022_685_MOESM9_ESM.docx-19-FRY
Caption: Supplementary file9 (DOCX 60 KB)
Genes (49): MYCBP2, OR5K2, LCAT, FBXO8, CALHM4, CASC3, ZNF679, TNS2, GULP1, APCDD1, UBN2, STEAP1B, HUWE1, KCTD8, GRK1, ADAMTSL4, TTC7B, SHH, ACADSB, DOK1, SLC25A47, PINX1, TSLP, EPCIP, RBPJ, SNTB2, WHAMM, LCA5, PAK4, SESTD1, ADAM22, HOXB8, TSPAN31, ZIC5, LRRC71, UGT2B10, TMEM273, BPIFB2, TEX12, EPHA2, SPMIP10, TMIE, TDRD6, MCOLN3, THPO, REM1, CYB5D2, OR2A2, DENND4C

Column: 13577_2022_685_MOESM9_ESM.docx-19-PLEKHN1
Caption: Supplementary file9 (DOCX 60 KB)
Genes (50): SLC30A2, NEFH, OGG1, UBQLN4, GBA2, KLHL35, FLAD1, LAGE3, SMIM29, ANP32E, PDIK1L, RANGAP1, NOL6, VPS13B, AMPD2, SLC2A4RG, DUS1L, E2F4, BCL2L12, EEIG1, STAG3, RAI14, H2BC15, TLE6, BRPF1, TMEM51, OR2B2, E2F2, CD9, PRKCSH, KRTAP2-2, DCTPP1, TIMELESS, INPPL1, FAM174B, BRME1, POGK, ERO1A, BARD1, GRK2, NRBP1, IKBKE, CEP43, ATAD3B, PPT1, DENND1B, RHNO1, ADAM12, KLK4, SLC35A3

Column: 13577_2022_685_MOESM9_ESM.docx-20-UGT2A3
Caption: Supplementary file9 (DOCX 60 KB)
Genes (50): PHLDA1, SBDS, AOPEP, AGPAT2, WBP4, RPGR, FLT1, MEI1, UGT1A9, SRR, PRKAA1, ADRA1A, CBLB, ARK2C, EPHA4, SMYD4, UQCRC2, EPHA3, MBNL2, KALRN, TMBIM4, TP53I3, SH3KBP1, CCDC82, COX14, CHCHD10, HECW2, ZFP28, ACCS, WSB1, DEFB123, GNL1, ABHD12B, PCDHAC2, TAOK1, KAT2B, CDNF, OSBPL1A, PIK3C2B, MYL1, TACC2, ECHDC2, CYBRD1, ZNF391, ACAT1, FMN2, SEMA6D, MAF, TNFSF14, NUBPL

Column: 13577_2022_685_MOESM9_ESM.docx-20-FIGNL1
Caption: Supplementary file9 (DOCX 60 KB)
Genes (50): DGKA, SEMA7A, SLC25A19, AP2S1, OSBPL5, LRRC15, CNDP2, YIPF3, KDM5B, OR2J3, BMP2K, SLC16A6, PRCC, TMEM63A, PLA2G2D, CERS4, GZMM, CDYL2, SMC2, ARL11, MINK1, PCDHGB5, RASAL1, SLC7A7, FOXK1, MCM3, GIP, SLA2, PANO1, SIRPB1, SMPD4, PGAP6, HENMT1, LYG1, CLPSL1, APOBEC3B, THOC3, TIPRL, SP9, IL18, NHSL3, TMED9, ERGIC3, P2RY2, SMC1A, CLSTN1, LRRC59, PSMC4, MREG, TRRAP

Column: 13577_2022_685_MOESM9_ESM.docx-21-AXIN2
Caption: Supplementary file9 (DOCX 60 KB)
Genes (50): UBA2, DORIP1, TARS3, ARG1, JMY, SH3BP5, VTI1B, METTL26, CPQ, CPTP, APOA5, CCM2L, GTF2H2C, FOXH1, ADGRG7, ZDBF2, ZFP91, NKIRAS1, GALT, NPIPB8, TUSC1, USP12, OLFML1, LIMA1, NLGN4X, USP40, BCL6B, GNPDA2, ATG10, LRRC32, MECP2, ZCWPW2, RXYLT1, CCDC121, APOC3, BECN1, SEPTIN4, ZNF888, SYNGR4, ANKMY2, HYKK, STXBP1, GPR6, WDPCP, C17orf58, IFNA8, ITSN2, REDIC1, IMMP2L, MGMT

Column: 13577_2022_685_MOESM9_ESM.docx-21-ITGAD
Caption: Supplementary file9 (DOCX 60 KB)
Genes (50): CD53, POP1, POU2F2, OCIAD2, CRKL, SRRT, ABCC5, C6orf52, PTPN22, GET3, KNTC1, RNF40, KIAA2013, ZNF469, RAB11FIP3, CD300C, EPSTI1, ZNF541, SGPL1, CST7, MAP3K9, CHMP6, SLCO2B1, UBAP2, E4F1, WDR18, NCAPH2, CEP72, LRIF1, SETD1A, NCCRP1, TOR3A, PICK1, PRKAR1B, DDX28, FAM219A, ABCF3, LRP8, RHBDD3, CNPY3, HEATR3, RNPEP, CAPN15, SGO2, HK1, BOP1, ASCC3, MXRA5, FMNL1, AOAH

Column: 13577_2022_685_MOESM9_ESM.docx-22-GALNT16
Caption: Supplementary file9 (DOCX 60 KB)
Genes (23): RPA4, SPARCL1, TCF4, OVOL1, TNFRSF21, MYZAP, BORCS7, DNAH6, EBF2, MYF6, OPN1LW, MCEMP1, SLC29A1, ARSK, OR1E1, ATP1B2, TMEM192, BOK, AKT3, SPNS3, TSTD3P, TMLHE, KBTBD3

Column: 13577_2022_685_MOESM9_ESM.docx-22-RCC1
Caption: Supplementary file9 (DOCX 60 KB)
Genes (50): RRP1, RNF5, AP2A1, PDPN, NOD2, PI4KA, GRHL2, C1QTNF6, ZNF146, DOP1B, USH1G, IGSF6, RAD21, AP1M1, GIGYF1, P2RX7, PTTG1IP, ARHGDIB, METTL27, UNC13D, KDM5C, CDC50B, NIT2, COL5A2, HDAC1, COL1A2, F2RL1, CDK2AP2, PI4KB, DEFB131A, SIPA1L3, LRRC3C, MIER2, PKMYT1, TMEM191B, MRPS34, MSR1, GTPBP3, MMP2, THY1, MRPL4, BRCA2, ZNF653, VGF, SLC39A3, COL1A1, NAT9, TUBB8, ARSL, URB2

Column: 13577_2022_685_MOESM9_ESM.docx-23-GPS1
Caption: Supplementary file9 (DOCX 60 KB)
Genes (50): DTYMK, BAIAP2, FAM171A2, SLC7A1, KNSTRN, RPS6KA1, PUSL1, NKG7, EVL, SETD5, CIDEB, GPRIN1, ARHGDIG, PLP2, CSNK1D, POP7, UCN, FAM131A, NFKBIE, CSMD3, RPS26, NUP188, IPO13, ZNRF2, LETM2, GRAMD1B, GEN1, CD74, GALNT2, AKAP8L, DSN1, TRAPPC1, B4GALT3, EMD, LSR, PCDHGA3, CEMIP, NHP2, ACAP1, CAMSAP1, RALY, PCDHGA4, MAD1L1, SLC10A5, C1QC, UTP18, UBE2M, GSS, HSH2D, APOBEC3F

Column: 13577_2022_685_MOESM9_ESM.docx-24-MTA1
Caption: Supplementary file9 (DOCX 60 KB)
Genes (49): KCTD5, RAB3IP, RNF32, KDELR1, MNMIP1, SETDB1, EDEM1, SPDYE2, BLM, HPRT1, MRPL14, SMIM18, RAD1, NME4, MYBPH, BLK, TPGS1, LIMK2, NUP155, TMEM102, IL37, MYO19, PPP1R11, GTF2IRD1, TSLIG3C, CALR, CEACAM18, TRABD, CAPZB, ILF3, LMNB2, ARF1, TSEN34, SH3PXD2B, SMG9, MORF4L2, CD86, SPRY3, HOPX, SLX9, GOLT1A, CLTC, POLR3G, CHRNA6, RGS19, MOCOS, ARHGAP27, ZNF593, PCDHGA6

Column: 13577_2022_685_MOESM9_ESM.docx-25-APRT
Caption: Supplementary file9 (DOCX 60 KB)
Genes (49): PTPRD, SH3BP2, POLR1G, NAGK, MNDA, HYAL3, DEGS2, HSD11B1L, BCL7C, RMND5B, GNL3L, NDE1, CNOT6, ARHGAP22, CPNE1, ABCB8, ZNF443, SREBF2, MIA2, BEND6, KRTAP5-4, PPP1R14B, LRSAM1, IDH2, TMEM52, CDC42BPA, CLPTM1L, SIPA1, KCNK15, SIGLEC5, TGIF1, STAP1, RANBP1, UBAC2, MCOLN1, CLN6, CACTIN, SAMD3, PDAP1, SLX4, WDR4, CHPF, NR2C2AP, TNFAIP1, PUS1, SRPK1, APLP2, NCF1, CDCA7L

Column: 13577_2022_685_MOESM9_ESM.docx-26-MAGEB3
Caption: Supplementary file9 (DOCX 60 KB)
Genes (49): TESK2, REPIN1, PLXDC1, CTPS2, RAB4B, MAP2K2, SMG8, MCM6, NRTN, RFPL3, DYRK1A, PYCR3, GPRC5D, ZMIZ1, ANGEL1, ASB6, PCDHGA12, SIGMAR1, GMPPA, BCL2L1, FRAT2, MOB1A, TECTB, FRRS1, HNF4A, AIFM3, USP22, SLC15A3, PPM1J, GET4, CHD3, PEX7, SLC35E2B, CHEK2, RAB3D, SEC23B, NCOA5, SPC24, CHLSN, TMEM9, CDK4, NXN, GDF15, SRSF2, UBA1, LTBR, H1-0, PTPN3, SLC2A9

Column: 13577_2022_685_MOESM9_ESM.docx-27-PPIH
Caption: Supplementary file9 (DOCX 60 KB)
Genes (50): NSUN5, GPR108, SLC35B1, B4GALT1, ST3GAL4, USF2, PSMG3, SDF2L1, CXXC1, TRANK1, NUP93, AZIN1, H2AC11, AHRR, IDUA, KHDC4, ABCA2, GNB2, ZNF28, DCAF11, CAPNS1, WRNIP1, NRL, TAS2R1, DOHH, TIGD5, DRD4, POLR2K, CCDC51, IFT56, KDM4B, LUM, GALE, HSPA2, BCKDK, NCDN, RFC3, FADS2, ZDHHC5, KATNB1, MOXD1, PITPNM1, CLSPN, ENTREP3, POLR2J, QSOX2, SLC4A3, ARHGEF5, MTHFD2, SLC12A3

Column: 13577_2022_685_MOESM9_ESM.docx-28-NUDCD1
Caption: Supplementary file9 (DOCX 60 KB)
Genes (48): EVPL, IPCEF1, ABI2, VGLL4, FCMR, RGS10, ACIN1, DR1, PWWP2B, MAEL, MSH2, SNRPB, NDOR1, RFC2, PRR4, WEE1, YEATS4, ARMC12, SF3A2, YRDC, RRH, SULF2, USP5, BANF1, GID8, GOLGA4, FARSA, KNOP1, FANCF, PROSER3, ARHGAP4, HACD3, CLPP, BFSP2, C2CD2L, RIMKLA, JOSD2, KIF21B, PHF24, SCIMP, NME2, SMAD1, RCCD1, GTPBP1, DPH7, TCIRG1, PRPS2, HSPA14

Column: 13577_2022_685_MOESM9_ESM.docx-29-ISG15
Caption: Supplementary file9 (DOCX 60 KB)
Genes (50): SNRPE, RGS12, TIMCC, SLC4A7, MCM9, MAGOHB, ACTL6A, LRRK1, ZNF358, ELFN2, ENC1, FKTN, SFMBT1, GM2A, TGFBRAP1, GPATCH2, RAB10, RNF38, TBL2, DNAJC5, RAB42, SPATA13, PDSS1, OR2A4, RNF2, CBX3, LARP1, GMPPB, KCTD20, PLCXD2, NME3, SLC2A8, TMTC4, REPS1, TTF2, ANKRD11, UTS2R, U2AF2, GTPBP2, TUBA1C, SEL1L3, GCHFR, STRIP2, CCDC182, PBOV1, MMEL1, SDC1, NLN, TREML1, CPT1A

Column: 13577_2022_685_MOESM9_ESM.docx-30-MYO1G
Caption: Supplementary file9 (DOCX 60 KB)
Genes (21): TRIM14, NRG2, PARVG, GGA2, CLEC16A, CD276, EIF2AK1, SIMC1, NFRKB, SMC5, PPP6R2, EPHA1, TASL, MLLT10, WDR1, LEPROTL1, C8G, C20orf96, PLEKHB2, PYGO2, UBASH3A
